Paper: PMC9278650 (part 2 of 4)
Source: Rummagene, which extracts columns of genes from supplementary tables. Genes are given as human symbols even where the study used another organism, and not in the table's order.

Column: Data_Sheet_1.XLSX-genes_in_other_modules-brown
Caption: 1, discovering 26 gene modules (Figure 1A, genes in each module were listed in **Supplementary-Data-Sheets.Xlsx**)  Click here for additional data file
Genes (990): RAB9B, WDSUB1, IRAK1BP1, ANK2, CLCN3, GCOM1, KBTBD3, PTGDR2, SMIM22, KLHL28, MED20, ZBTB5, CREM, ASB4, PAQR5, HSPA1B, DNAJC16, PNPT1, CD200, NECAB1, ESRRB, ZNF382, ITGAD, TCF24, FAM3B, ERBB4, SLC25A21, COA7, PSMA8, IZUMO1, YIPF6, OR2AP1, NOCT, PPAT, ANKRD34A, PTAR1, QDPR, COPS2, ZNF620, NEDD4L, ZNF281, SLC10A5, CHGB, SAR1B, ZNF770, LMAN1, CCDC179, LRRC55, PIP5K1A, ZHX2, ZNF17, OR6C68, POPDC3, AKT1S1, PRRG3, VEGFA, ENPP5, TMEM38B, ETFBKMT, PLCL2, MTRF1, PDSS2, SLC35D2, SS18L1, PYGO1, UBR3, HSP90AB1, ZNF710, CACNB2, SDC4, NUTM2D, INPP5J, ZSCAN9, YTHDF3, TNFSF4, AR, ILDR1, CCDC85A, MMAA, UBA5, SYT7, SLC25A40, MGME1, ZSCAN1, LRP12, DNAH3, PIP4P2, NAA30, NUDT13, IL1RAPL1, PPTC7, DPY19L4, EIF3J, DCBLD1, KLHL27, P2RY2, PTGR3, GPATCH4, ATIC, HMGCS1, PALS1, TMEM62, NOXO1, EML5, ZNF648, RPS6KA5, SPATA24, GCSH, USP13, GAN, IER2, TECRL, ENPP4, SELENOI, GRM8, PDE1C, GRIN3A, ATP2C2, RSPH9, E2F8, SLC26A3, NUDCD1, ACSS1, UBXN2B, RNF122, UBE2A, ZCCHC2, TIMM8A, PLAG1, BCL11A, JMJD6, GPR143, ZNF331, ZBED5, GATA3, RHOQ, DNAAF2, CACYBP, PPP1CC, SNAI3, ZFY, APOB, GID4, RNF2, GLA, SEC14L5, MPL, PHKA1, BEND7, TBC1D7, PEX12, SAXO6, MATCAP2, ZNF527, CDRT15, TCN1, PSD3, DNAJC6, PAX8, SLC1A1, OR10P1, AGBL4, ZNF132, KICS2, PPP6C, OR6C2, LYSMD3, HCN1, ZFP3, ANKRD18A, ACADSB, PABIR3, SLC45A4, ABHD1, POLR1B, WWP1, CYCS, TSPYL4, ZDHHC23, MIS12, TIMM23B, HIPK4, SCML2, ARL8B, IQCJ, ZNF559-ZNF177, KCTD6, TRMT9B, GIT2, MRRF, DCUN1D5, NUP35, HUS1, ZNF776, RANBP6, UBE2QL1, MYBPC1, ALDOB, ZBED8L, DENND1B, METTL21C, FZD3, PIGA, SMC2, RTN4R, ZNF772, SLC33A1, RBM24, TMEM170B, UBE2E3, CES5A, AGMAT, PDZD9, CDH13, MIA2, DNASE1L2, SLC16A7, TUBE1, SLC30A3, FAM216B, FPR3, GABRP, MEIS2, NECAP1, ABHD17C, MEIOB, TCIM, SOX7, BTBD18, SPRTN, KIAA0232, BIVM, SMDT1, PLAA, CAMTA1, MBLAC2, IL10, SEPHS2, ATE1, KPNA2, UPRT, ADSS1, INTS12, AQP3, CRIPT, PLA2G10, SPHKAP, HHEX, C5orf22, FAM124A, ZNF875, CDIN1, PDP2, NR1I3, FBXO5, GRAMD1B, DDIT3, APOOL, OR5K2, HOOK1, ZBTB26, HAND1, RAVER2, EIF1B, CD55, CPNE5, TENT5A, RAB6B, LRRC75A, OR2H2, CDHR2, GJB7, BMPR1B, FYB2, PDGFB, SLC5A1, GCFC2, KRTAP5-1, AASDH, ZNF10, DSG2, ARK2C, EFCAB7, LRRC8E, TSTD3P, ADRB1, MPP4, CELA2B, GKAP1, FXR1, ZCWPW1, DEGS1, LANCL1, NT5DC1, TAPT1, SPMIP11, ATMIN, PRIM1, TSACC, NOP2, QKI, KBTBD6, ZYG11B, NT5C1B, VWA5B2, CCSER1, RNASEK, TSLIG3A, AK9, ARK2N, PHYH, LYRM7, ERVMER34-1, CALM1, NUP42, DCAF4L1, TUBA3D, FAM217B, MISO1, PLCL1, RTN2, GPR4, STXBP6, ZNF682, TCP11L2, FAM221B, TOB1, MT1HL1, TFPI2, RAB12, LMBRD2, SPTBN5, PPP1R42, LONRF2, APOBEC4, SLC38A4, MIER3, CYP4A11, UBE2D1, SPRYD7, MAOB, C9orf72, NRDC, RALYL, BICDL2, TBX5, GLRX2, RBBP9, CDK6, LMBR1L, RAG2, LRPPRC, GPR62, ZNF461, BNIPL, CIPC, CADPS2, FHIP1A, MYOM2, TRHR, IPO13, RAB21, DPY19L2, HAUS3, CFAP126, NSUN4, RORB, ZNF432, MSRA, TMEM161B, POLE2, PPP1R12B, CRH, ABRA, RSAD1, NFXL1, MMUT, SAAL1, TMEM65, ZNF230, TSHB, TMEM117, SLC4A4, SAMM50, PEX5L, MET, THAP2, B4GALT6, PHF6, FGF12, PHACTR1, WDR37, DTWD2, CORO7-PAM16, KIAA1217, SLC35F1, ZNF195, PPARA, ERMP1, FBXO30, EYA1, DPY19L1, TUBGCP4, SGO1, TENM2, SLC25A36, ACSL6, EMP3, PPARGC1A, LHB, SMARCA1, SPTLC3, SRPK1, SERAC1, ATP6V1C2, FOSL1, MEIOC, TANC1, GPR155, ABHD17B, STRAP, PHOSPHO2, GTF2F2, AK3, OPN5, CNNM1, OCLN, ZNF253, CCNE2, C17orf58, COASY, SDHC, OLFM3, ENO3, GTPBP8, FAM151A, SNRNP48, ADGRL2, ZNF582, PTCD2, PHTF2, EPN2, AKIRIN1, EMD, ASNSD1, GYG1, RAD51AP2, ACTR8, RIC3, NCEH1, PRMT3, FHOD3, ZMAT4, MLIP, SMCO1, MAP9, NUFIP1, PKIA, TAS2R7, RDX, LRTM1, DYRK3, FLRT3, MAT2A, SELENOK, GPR22, SMIM13, HOMEZ, PDPN, DYRK1B, CHUK, NR6A1, PUDP, TTC19, LMO7, RD3L, PTPN20, DCHS2, NXPE3, COG5, FGF7, TSLP, CLCN4, ST6GALNAC3, ABLIM1, PDE4B, DUSP8, WARS1, HOPX, ZNF225, CXADR, ABCD3, GALC, CCDC117, ZNF260, CLDN12, VASH2, ZNF200, NAMPT, GREB1, ZC3H12C, ACAT1, IMPG1, RECQL4, DPH6, GLP1R, XPNPEP3, NUDT4, GPR180, RTN4IP1, PZP, CUL3, LPCAT3, TIFA, USP51, RPAP3, ITPRID1, ZNF222, ATAD2, SENP8, TBX3, DNAI7, ZNF284, LRRN3, NAP1L5, ZNF233, OXNAD1, PDE4D, TFB2M, MTHFD1, SRFBP1, YBX2, ORC6, GCLM, SH2D4B, TM2D3, CPNE3, VEGFD, TSEN15, SMIM2, ABCA5, BRCC3, ZNF419, KIZ, STYX, PAQR3, ZW10, OXTR, EFHC2, COPG2, PDE11A, FEZ1, UTP15, TMEM106B, RMND5A, BRMS1L, MRPL19, C22orf15, USP38, SLC31A1, HMBS, MSH6, USP28, ZNF780B, PUS10, DSP, RTP3, TAS1R3, DUSP19, TNFRSF19, CMBL, UCHL5, TP53TG5, PLEKHN1, MSI2, THNSL1, RFC3, PARVB, OR51E1, GSPT1, ENO4, CIMIP7, SYCP3, TFB1M, KLHL15, FAM181A, ZSWIM1, FBXL22, LRRC2, TMEFF2, ARL5B, DNAI2, CKS2, AK4, RUNDC1, TUBB1, ZNF440, UCN, IQANK1, CHML, HYKK, RYR2, H3C6, ASF1A, NKX3-1, ABITRAM, GCSAM, LRRC28, DLD, NNAT, ZNF443, LCORL, CHAC2, CDH4, SCML1, TMEM170A, ZNF540, VCPKMT, CYP4B1, THAP10, AKAP7, PANK1, ZPBP, CBLL1, VTCN1, NKAPD1, KLHL41, YTHDF1, PPIP5K2, TSPAN2, PDE12, ZNF714, SLC38A1, NSG1, TMEM245, FRK, MAPK9, DNAJC12, SH3KBP1, ZNF585A, CCDC78, MCCC2, DCP1A, DCAF12L1, ME1, ESR2, JARID2, KLHL31, ZNF296, PPT2, ZNF256, GSTM2, CPEB4, FAM107A, FHIT, MEF2A, ORC2, GOLPH3L, MTAP, SYDE2, PERM1, ASB12, ASAH1, PRUNE1, GPD2, CHEK1, RAD9B, DMRTA1, SNX7, POLR3G, NKRF, PLCXD3, EFCAB10, C16orf46, COMMD10, TOP2B, SPOCK3, FAR2, DCAF6, FXN, ALKBH1, DNAJC27, PTGDS, MROH8, PDE3A, AGL, ATP1B1, PNP, NDFIP2, FNTB, OTUD6B, RBPMS2, GPRASP3, SLC25A30, NIPSNAP2, HSF2, FBXO45, DHRS7C, MARS2, PPP1R17, CRYAB, MCFD2, EGFLAM, MPHOSPH6, PARM1, C2orf15, ASB14, SFXN1, CHIC1, GSTCD, C5orf63, KRABD2, TAF5, TMEM116, NUTM1, GSPT2, C16orf90, RBM7, ELP4, CECR2, HPCAL4, ZNF786, OVOL3, DERA, CYP1A1, HDHD2, NEK10, C1D, CHORDC1, TMEM97, HEY2, CCNB1IP1, CNGB3, DYNC1I1, ADGRF5, SMPDL3A, ZNF211, MCM8, UBE2U, POLB, PRKN, BID, ALG10, MTRF1L, TMC5, SLC7A6, MIMS2, RRP15, CHMP1B, PIK3R3, CBLB, MAP3K5, PPM1D, CAPS2, TRIM7, SRRD, FNDC9, RNF43, TDRD6, RBKS, TOX4, DCLRE1A, MBTPS1, TRIM45, PIGN, MTERF3, CEACAM1, FASTKD3, MLPH, SMIM8, MTMR6, TAS2R8, SCAPER, HSPA9, SLC25A24, SMAGP, COA1, C20orf144, ALG2, FREM3, LSAMP, RNF10, SNX24, NT5C1A, GLMN, LRRC52, LRRC46, ADAM23, LARP4, TMEM67, POT1, CPEB3, RNLS, ZC2HC1C, AGRP, TMEM70, DMKN, NGLY1, CALB1, KCNQ2, RNF150, ZNF223, WDR31, LYSET, KCTD9, ASB15, TMLHE, ATL2, ME2, TRMT1L, CDADC1, MCCC1, FEM1C, SPATA4, SMYD3, IDE, PKD1L1, PROKR2, INTS6, IQCK, CYP3A7-CYP3A51P, GJB3, EPM2AIP1, SDCBP, GZF1, PTP4A2, NEBL, SLC9C1, DARS2, ECT2, HYLS1, NRARP, ZNF383, RFK, MBNL3, ART3, TMEM69, XCL1, XBP1, CARD8, HSPA1L, CENPQ, WDR88, DNAJB9, ZNF33B, RBFOX1, IL17RB, TMEM17, ZNF550, RHOT1, HS3ST3B1, ZBTB43, LARP4B, PNMA3, FBXO48, SEC61A2, HIBCH, SMTNL2, LCN15, SDR16C5, ZCWPW2, DSTN, ZNF606, CPNE4, PEDS1, ADAM11, TACR2, ZNF404, CA1, PIGW, ZNF35, ZCCHC4, MOSPD1, ZNF431, SLC30A2, ARMC5, AGER, PCMTD2, DDI2, P2RX3, CAP2, APOBEC3C, CHRAC1, RGS16, PDK1, SPATA2, RALGPS2, ZNF529, CDK2, GCH1, DDX1, ALG8, CA8, HTR1D, ZBTB9, MPPED2, OR5K1, MCMDC2, COQ10A, MTTP, TPD52, ZNRF3, SAMD14, CMTM5, SP7, ZNF548, ZNF555, LACTB, NHLRC2, OSGEPL1, FBXL17, HPN, PRRG1, NDUFAF5, ANKS4B, PPARGC1B, MUC4, YTHDF2, SLC49A4, BAG3, ESRRG, PIP5K1B, KLHL38, ZNF547, POLR2D, UBE3D, OR52I1, DNAJB1, GUF1, EXOC8, DNAH11, ZNF883, VN1R1, SUGT1, LRRC40, A1CF, C2CD4C, HADH, PLS1, AMD1, THAP5, ATCAY, RIMKLA, ZNF181, GNAT2, ZNF473, GPR61, NECTIN1, USP37, IDH3A, METAP1, PCP4, MAPT, NIPSNAP3B, FRAS1, CDCA2, FPGT-TNNI3K, ING3, HCCS, SLC9A7, BBS5, RMP64, CASP9, SLAIN1, LINS1, RCHY1, OAZ2, DUSP5, HSPA13, UQCC6, TXNL1, PDLIM5, RAD54L, STRBP, INO80C, CNTNAP4, ARSK, DSC2, PCDHGB2, CNOT9, FASTKD2, PLEKHG4B, ZNF280B, SC5D, PSME3, TSPAN13, SLC35G6, SLF1, GBA2, ZNF112

Column: Data_Sheet_1.XLSX-genes_in_other_modules-yellow
Caption: 1, discovering 26 gene modules (Figure 1A, genes in each module were listed in **Supplementary-Data-Sheets.Xlsx**)  Click here for additional data file
Genes (920): TXN, CABP7, BLZF1, LACTB2, ATP5MJ, ECHDC1, FAM227B, HSDL2, INIP, SCAMP3, EIF4A2, PFDN4, RINT1, FABP3, PARL, DAD1, RTCA, CLDND1, MRPL44, APOO, MRPL45, ACAD10, POLR2L, KGD4, SNX13, MRPL24, ORC3, NME7, PSMD6, RRAGA, ZNF285, POMP, MIX23, SPTSSA, RNF141, SMIM26, NDUFAF4, FARSB, UBE2F, TOX, MRPL40, PSMA6, COX7B, FKBP3, PSMD12, FBXO16, UTP11, VMA12, NMD3, MRPL39, PSMG2, APEX1, OARD1, LYRM9, PFDN2, SMIM11, CSTF1, RWDD3, POLR3F, COX7A1, PON2, NSFL1C, UQCRH, TIMM9, SGO2, SOCS6, SKP1, ZBED11, POLR2I, RRM2B, NIT2, STAU2, MTRR, POLR2F, GMNN, PRDX3, FUNDC1, ZMPSTE24, SELENOS, ZNF433, LCMT1, RSL24D1, SGF29, AIMP1, DBI, ITIH2, GMNC, QRSL1, UTP14A, SYPL1, ZNF667, TIMCC, MYNN, TDP2, ARL3, JKAMP, RBM48, TAF7, NDUFB5, BCAP29, RASAL1, ARMC1, MIMS1, LEO1, COMMD3, CCDC59, RAB2A, COXFA4, MCM4, SMIM19, NDUFA13, MTRES1, NPHP1, TFG, PDSS1, ANKRD46, EEF1E1, TSNAX, HSPB3, TPRKB, TBP, PIGU, SARNP, HSPA8, PCCA, DPM1, ZNF566, TMEM126A, RB1CC1, COPS9, HINFP, OLA1, ALKBH2, PSMC6, UBA3, SNRPB2, RNF113A, MRPL35, OCIAD2, NDUFAF2, PALMD, HEMK2, VTA1, CMC1, SRP19, PDZD11, SNRPF, PYM1, CCDC68, SRSF7, ZIK1, ORC5, LRRN2, MRPL33, PTS, UFM1, GPN1, POLR1D, EXOSC9, MRPS22, DERL2, TM2D2, MRPS15, RBMX2, TLCD5, TSG101, C12orf76, PDCD5, IMMP1L, HIGD1A, PRKAG2, AP5M1, SIRAL1, ENY2, ATP5MC2, PCID2, HSPD1, ATP6V1A, TMEM11, ALG6, CWC15, UQCR10, FECH, SPCS1, RSRC1, WDR12, ZNF415, UBR7, P2RY14, NSMCE2, HDHD3, ARL6IP5, DPH5, DNAJC30, NUDC, CKAP2, CNGA1, ALG14, NOLC1, MRPL51, TOMM20, MGST2, MRPS33, RMDN1, SRPRB, METTL15, ZNF3, FKBP7, RAB9A, ATP5PF, DKK4, PAK1IP1, SNRPC, RPL26L1, FAM221A, TMEM209, THEM4, EMC7, AKAP19, MCTP2, MRPL43, FSAF1, ZCCHC9, PSMC2, ECSCR, ARL14EP, AGA, RMDN2, GNL2, IMPA1, METTL18, DTNA, MRPL13, NFU1, TRIT1, GTF3C6, RIOK2, ATG9B, PPP4R2, VCF2, PPP2R5A, STPG1, KCNK9, RPL36AL, SKIC8, GPN3, NCALD, ATP5ME, PIH1D2, TPMT, IGSF5, RNASE1, EXTL2, MRPL1, BEX5, NDUFB1, PSG8, ATP6V1F, ATG4C, MRPS6, IFT46, PPID, PGM2, ACTR10, RPS16, CYRIB, PDCD10, ABCB7, GTPBP10, ZNF613, HLTF, METTL5, ZNF677, ATP5MF, NTAQ1, TFIP11, DBF4, PSPH, COX6B1, ZNF879, FAM162A, PUS3, COX6C, CCDC126, CHCHD1, LEPROTL1, AP1S2, AFG1L, TEX30, MDH1, NDUFA12, MRPL15, CEP97, CDK7, RIDA, TUBD1, GLRX3, TOMM5, TMEM50B, TMEM154, MRPS35, HDIP1, TTC33, ZDHHC11, HSPB8, TSLIG1, NDUFS5, ECD, SRP9, GNL3, EIF4A3, UBE2E1, ZNF844, NDUFB4, AQP7, SPAAR, LAMTOR3, MRFAP1, ATP5PB, CISD1, LSM2, ASB5, UGT2B4, STYXL1, OTOG, NDUFS6, LAPTM4A, ZBTB35, AURKA, CYB5R4, DCAF13, RFC5, VPS29, FAM228B, ZSCAN2, ACTL6A, POLR2K, HAT1, CNST, TM2D1, UTP18, TNFSF11, MED17, TTF1, IER3IP1, PRKAR1A, MRPL12, TMED2, COX16, EIF2S1, PDRG1, NDUFA2, CSGALNACT1, CDKL3, PRELID3B, GNG5, SMIM30, DEMA1, STOM, NANP, TFAM, NKAP, C12orf60, ATP5F1C, CDC123, LZIC, ZNF25, PET100, TRMT10C, MBD4, RPAP2, CETN3, TSLIG2, ACAA1, CIMAP3, PQBP1, WASHC3, RIOK1, BAG2, MED10, UFD1, HAUS1, GEMIN2, CMSS1, RRN3, PAIP2, SGCG, WDHD1, MAGOHB, PA2G4, YES1, MTIF2, MTNAP1, MPHOSPH10, SVIP, ZNG1B, RPP30, MRPS9, RLIG1, EMC2, NDUFS4, MORN2, OCIAD1, MRPL48, OIP5, CHRM1, MED31, BTF3L4, TATDN1, NEDD1, MED19, C5orf15, LMBRD1, TMEM230, DUS4L, SNRPG, TXN2, DDX18, CSTB, UBXN8, VBP1, ARLN, NDUFB3, LNX1, IFTAP, ZNF823, MCEE, RNASEH2B, LIAS, NARS1, GNPDA2, CYYR1, PSMA4, GPBP1, BIRC2, DLX6, RRAD, NUP50, NUP107, POP4, TATDN3, SNRPE, GIMAP8, PIGP, EFCAB6, LSM3, NOL11, ZNF232, MZT1, TBCA, SCOC, APOM, FANCL, GYS2, LRRFIP2, NLRP9, POLR3K, WBP4, PIERCE2, TIMM23, PPP1R14C, MPLKIP, PLEKHD1, NUDT15, SLBP, RPS27L, AASDHPPT, AHSA1, CCDC167, MRPL22, ZNF593, IFT25, CPSF3, HIGD2A, NDUFV2, ETV2, MRPL3, ZNF684, DPY30, ACOT13, COQ10B, RAD51C, FAM216A, MFF, DCTN3, NUDT12, RNASE6, STIP1, ZMYND12, TRMT10A, ATP5PD, B3GALNT1, TCAIM, TBCE, AOC1, PPP1R14A, EIF4EBP3, ZNF304, MED7, ZNF614, SULT1A2, GADD45GIP1, SNRNP27, CWC27, ZDHHC15, CEP70, HSBP1L1, PFDN6, CDK1, SKA2, DR1, MANEA, RWDD1, ATP6V1G1, PNO1, ZNF615, LBR, COA6, SLCO1C1, SLU7, MORN4, CHCHD7, MRPS31, NOP10, MAGOH, MED27, AMN1, WDR53, YWHAE, ZNF30, HPF1, MESD, NUP37, TCEAL8, KRTCAP2, HIKESHI, ACSBG1, MRPS21, IL2RA, FAM151B, SEC61B, DEK, ADPRM, GTF2B, TIMM21, MYL2, EIF3M, CGRRF1, E2F6, AGTR2, RABIF, DUSP14, SFT2D1, UBE2N, PPP2R3C, LAMTOR5, ZKSCAN7, TMEM60, CIB1, DRAM2, BMP5, TCEAL1, G3BP2, PINX1, ZNF449, TOMM6, PNRC2, PAICS, RPS21, CMAS, CLGN, TMA7, TMEM126B, NTPCR, CFAP68, GTF2H5, ADK, PNPLA4, LYRM1, FYTTD1, MMADHC, EXOSC1, RTRAF, BOLA3, ATP5PO, DMAP1, CCT8, HADHA, EMC3, IFT81, SLIRP, MPHOSPH9, PPP2R5C, RFC4, DDX21, UBL5, BLOC1S1, ZNF597, PEX39, RPF2, DNAJA1, PPA1, GRAMD4, RPP38, PSMB2, BRIX1, LIN7C, SFR1, SNX16, TOMM70, PSG7, C1GALT1C1, SOSTDC1, ATOX1, HSPE1, MRPS17, ELOC, LRRIQ1, TIGD1, NAA38, PPIH, LIPT1, UQCC5, ZNF75A, FRG1, DNAJC24, PMM1, PEBP4, MKKS, ARL6, NKIRAS1, KNG1, NUDT7, NDUFA1, CYP39A1, SDHAF4, THYN1, DCPH1, DCTN6, MOCS2, CD36, SPESP1, AP1AR, EIF2A, LRIF1, SEC11C, COX5B, YEATS4, COA5, RPP40, LRRC39, OSER1, BABAM2, NIP7, RBM34, TTC1, CBY1, CDCA7, FAM229B, PDCL3, UCHL3, KRCC1, MRPL42, COX7C, MTERF1, UBE2V2, ZNF728, PRR29, MTO1, PTGES3L, SYN2, ITFG1, NDUFA3, CENPH, NSDHL, PPIL6, PLN, HINT1, TSC22D1, KCNA7, PRMT5, TNNT2, COX17, SDHAF3, NDUFA5, MLF1, PSMG1, ZC3H8, COPZ1, AK6, RPA3, BCAS2, IGF2BP3, NSMCE1, CA13, DNAI3, BNIP3, ESD, ERH, JAGN1, NOL12, NKAPL, PPP1R1C, CAPZA2, GAR1, PIN4, ZNF649, CORIN, NDUFA8, LTV1, MAT2B, ZCRB1, CHCHD4, GOLT1B, NSMCE3, ACYP1, TRIM69, RABGGTB, ZSCAN16, KCNMB2, BLVRA, PLGRKT, SIGLEC12, ELAC1, REEP5, SYCP2, SRP14, ATP5IF1, SLC46A3, RWDD2B, NDUFB6, ODAD4, NME1, ZNF572, ATG4A, MTERF2, PPIL3, CNEP1R1, ABRAXAS2, BANF1, PLEKHA1, CFAP418, NIF3L1, C2orf69, CTNNBL1, NDC1, MYOZ2, TEFM, RWDD4, BPGM, BTF3, PAX6, CSNK2B, ZNF669, NDUFC2, PSMA5, MRPS14, VDAC3, WDR89, FASTKD1, NGDN, INTS13, PRXL2C, NDUFA6, C18orf21, MTIF3, TRIM61, PTRH2, ANXA3, ZNF639, COA8, MRPL52, STAP2, PPP2CA, UFL1, NDUFV3, OPN4, ATP5MK, GET1, RPF1, TIGD7, PNPLA8, DYRK4, NAE1, MICOS10, SESN1, YBEY, ASCC1, SFMBT1, GTF2H2, MRPL32, ZNF92, PRDX1, LGALS3, GON7, CCDC186, UQCRB, ZNF583, TRIAP1, PTGR2, LEAP2, TBPL1, CLYBL, CEP76, ACTR6, ISCA1, SCP2, STEAP2, SNX3, YAE1, LSM5, CUTA, TXNDC9, ACYP2, GTF2A2, CHMP2B, C1orf52, PRSS12, TNNT3, PSMA3, COPS8, CCDC127, BET1, GIN1, SAXO2, GDPD4, SUPV3L1, NUDT9, RBIS, LTAP1, MRPS28, GSKIP, BRCA1, ATAD1, CDNF, ZNF2, TCEAL9, STX8, ZWINT, NDUFC1, UFC1, LSM10, SSBP1, SUCLG2, ACADM, MALT1, GLO1, SNX5, THOC7, GLIPR1L2, KIF27, ERGIC2, COQ5, MAPDA, KCNJ2, TMEM147, HSCB, CMC4, CBX1, THAP1, EIF2B4, GPATCH1, ETFRF1, MSH2, ARV1, CDC26, ABRACL, DNAJC25, CCDC121, MORF4L2, PPA2, UGP2, SUMO1, NAPG, TOMM7, SF3B6, CNIH1, TAF12, OTUB1, SNRPD1, NAA20, DNAJB4, ZNF165, MRPL50, CD58, C1orf54, ARPP19, IDI2, MRPL36, NME5, DAP3, SDHAF2, NDUFAF7, MRPL47, LRRC8D, CEP43, ING2, ADORA2B, ZNF57, FAM47E, RCAN3, EXOSC8, CBR4, EBAG9, MAPK6, MTX2, FBXW7, TMEM258, ETFDH, IRF2, CEBPZ, GGPS1, CYP2R1, AP4S1, ACTRT3, SRSF3, PSMA1, SPATA7, FABP2, ZUP1

Column: Data_Sheet_1.XLSX-genes_in_other_modules-green
Caption: 1, discovering 26 gene modules (Figure 1A, genes in each module were listed in **Supplementary-Data-Sheets.Xlsx**)  Click here for additional data file
Genes (770): TAS2R14, TARDBP, SEMA3E, WIPF3, SMG1, RBM14, PRRC2C, PHF12, VAV2, GRID1, TLN1, LTBP4, DNM3, SMURF2, ASXL2, ECE1, UCP2, KDELR3, CHAMP1, MAK, DIP2A, PNPLA7, HGF, SEC31A, TBL1X, ZBTB34, NKTR, CYP1B1, GANC, LAMA3, RAB27A, ZBTB20, ZNF471, LUC7L, NIPBL, CLCN5, NLGN4Y, SPATA31G1, ABI3BP, NUP160, SOX5, IGF1R, CLDN18, ARHGEF3, RSF1, DOCK6, GFPT1, ENAH, TRPA1, USP48, MSL2, PCDHGB7, DGCR8, RNF169, KLF8, NPR2, ATXN2, DCAF5, CBFA2T2, TAF3, SIN3A, NCOA7, NEXN, KDM2A, MAGI3, SSH1, PIAS1, TRIM66, NFIB, ANKRD17, EIF4G3, ZFAND5, CAPN3, TGFB1, SKI, ZFP36L1, RUBCN, TVP23C, CD81, SNRNP200, GPR107, CDK5RAP2, PABPC1, PABIR2, HMBOX1, ELK4, SETD5, POLR2A, HNRNPD, CAD, MN1, DIAPH2, MARK4, GABBR1, GNAQ, PARD3B, ZFP36L2, ADAM20, HECTD4, SEMA6A, PEAK1, PCDHGB6, PHC3, RFX3, TTC21A, EGR1, SHPRH, NFIX, NUTM2G, NLGN2, GLIS2, SMARCAL1, CUL4B, ZKSCAN1, FTH1, XRRA1, ROCK2, DNMBP, MAP2K5, TATDN2, ARR3, CTC1, NUP188, TTLL4, ARHGEF10, TTLL11, PHF21A, EIF5B, IRS2, LEF1, ZNF587B, CASK, XYLT1, ARRDC4, ASAP1, DAGLB, ZC3H13, BICD1, R3HDM2, DMTF1, SEC24A, TAS2R5, NPC1, MACF1, PLBD2, SRRM1, CCDC149, CCNK, TNRC6A, RANBP10, ZNF507, UNK, HM13, MAML1, UTY, CDK12, MORC2, MSANTD2, CNOT6L, SRRM2, SAFB, MTMR12, ANKRD44, TNXB, ENG, NOVA1, NPHP4, RESF1, WIPF1, CSNK1G1, OMG, SLC24A2, RELA, SMC4, ZC3HAV1L, SPRED2, ATP2B3, PURB, ZNF852, TFAP2E, ZNF621, GLI3, RAD51B, SLC20A1, PCDHB13, WDR27, BIRC6, KMT2C, CPLANE1, MRTFA, PURA, FAM13B, SATB2, USP34, TRAK2, ARHGAP17, FNDC3B, POM121, NMNAT2, ANKRD11, MAMLD1, RHOJ, HELB, DDX17, MPRIP, HNRNPA3, IDS, KMT2A, PPIP5K1, FOXO3, AGPAT4, CCNI, SMC1B, BRWD3, ARMCX4, VIRMA, RUNX2, MAGI2, PML, DNAH6, TCAF2, FCHSD2, SHOC1, SLC25A25, EPB41L4A, SMAD9, MMP12, PIK3R1, DNHD1, XPO7, TAS2R3, THADA, CPSF7, YLPM1, TMEM86B, POU5F1, EHD2, EBLN2, BRD4, ZNF750, PRDM15, BPTF, SPEN, PHIP, SH3RF3, MAML3, GLG1, CUX1, HECTD2, NFATC2, SHROOM2, SRGAP2, MBD6, DST, KANSL1, ZKSCAN8, OVCH1, MYO6, PIAS3, SDK2, XIRP2, FBLN7, NPIPB5, USP36, ACVR1, ZC3H7A, ATP2B4, GSE1, VAMP2, HIP1, ZNF460, PTPRG, RPRD2, ZFP41, SRGAP1, TCP11L1, USP32, KLF2, DTNBP1, AGAP1, FER, MOB3B, PAPPA, FNBP1, TRAF6, KAT2A, SOX6, TTC7B, ADNP, KLF7, ANKFY1, ABI2, MAP4, UVSSA, ZFHX3, BICRAL, MAP4K5, KDM6B, ASH1L, WASF2, REST, LATS1, ATOSA, CLSTN1, ZFC3H1, ATF7, ZCCHC14, CLMN, SPRN, ZNF106, HTT, ACOX3, PCDHA11, NSRP1, FOXO1, FAM193A, IPO9, NAV2, SYTL4, AP2B1, PCDHB16, GNB1, FLRT1, LATS2, ZNF81, NR2F2, ZMAT1, CSNK1D, OGT, ZNF384, ZDHHC14, C6orf163, NF1, IPO8, ELMO1, REV3L, FLNB, MBD5, GPATCH8, KLHL29, MYCBP2, PCDH9, C20orf96, NFAT5, PPP3CA, MARF1, AFF3, RBBP6, PCDHB10, TRIO, ZC3H12B, ZNF154, RABGAP1, KLF12, HIVEP2, MGA, TRIP4, RAD50, NCOA2, USP4, PROX2, TNRC6B, RIN3, TRABD2B, STX16, CCDC136, PARP6, PCDH19, MAP3K14, DAP, PCDHB14, CORO1C, TYW1B, IFNAR2, UTP25, ZNF202, PLXNA3, ERCC6, CCDC120, CTDNEP1, MASP2, RAI2, EGFR, BRD3, DDX6, GLS2, WNT2B, CMIP, ZNF587, OR2A7, PRAF2, FMR1, SEC63, EP400, SOX9, POU5F2, CORO2B, POM121C, DDX42, GPR75, ARHGAP32, NFATC1, TGFBR2, SNTG2, TRAM2, FBXL20, ZNF462, SH3D19, RUNX1, PDE8A, CRX, SPEF2, NEO1, RGS7BP, INVS, TLE3, LRCH3, ZC3HAV1, TENT4A, MS4A14, GRAMD2B, RTN3, FUS, SPRY4, TRRAP, TSHZ3, NXF1, DGKH, ZNF107, ZBTB38, PMEPA1, NR2C2, ZMAT3, IGFBP4, SCAF4, PCGF5, RUFY3, PHLPP1, HOOK3, PTCH1, ITGA5, TUBGCP3, PLXNA2, USP42, KAT6A, ARHGEF7, PPP1R21, C2CD3, EID3, PLXNA4, SIPA1L1, HSPG2, HUS1B, USF3, TBC1D8B, NFKB2, BLID, TREH, PNMA1, PRR14L, IGSF9B, MDC1, VPS13B, PAG1, RTL5, TNFRSF10D, CENPP, SPMIP4, ZNF841, NFASC, ELK3, SEC24D, ATXN7L1, USP9Y, CPED1, OTULIN, FNDC1, RSKR, RNF24, ELF1, PTPDC1, DDHD1, E2F7, MYOF, CTTNBP2NL, CCDC14, ASXL1, CRTC1, WHAMM, POU2F1, KCTD10, SPICE1, SLC5A3, DNAJA4, PI4KA, NPFF, RNF133, RAPH1, ZNF652, DROSHA, NCOR2, ETV6, ANKRD12, SUMO4, YY2, USP53, GATAD2B, EDEM1, STRN, GPATCH2L, ZNF718, PROM2, MAP4K4, SH3BP4, HNRNPM, RICTOR, ZNF705A, ALDH1L2, NCOA6, CTTNBP2, TAF4, RASAL2, KIAA1671, PTPN12, ARB2A, MAGEC3, KDM3A, NIPAL2, PITPNB, CBX5, KMT2E, ROR1, SNX1, FEM1B, BMPR2, AUTS2, FBXW2, LTBP3, TRA2A, ELF4, CNOT6, MLXIP, DIAPH1, TENM1, NAV3, MEGF11, ZBED6, NPRL3, KMT2B, ZNF585B, LRCH1, MYOCD, UBXN11, ABCC1, MDM4, TTC28, PACS1, JADE1, FAT1, ERC1, RALGAPA2, ZNF708, NFIA, HELZ, APPL2, AKAP11, CSGALNACT2, PARVA, ADARB1, ZNF862, NID1, PCDHGC3, SF1, UBR5, STXBP1, WDFY3, PTPN14, KIAA1328, DUSP18, THBS1, EFHC1, DLGAP4, PHACTR4, NTRK3, CHD2, AP4E1, POGZ, RERE, CERT1, MPHOSPH8, AP2A2, CASP2, AGO3, NBEAL1, CCDC6, ZNF318, MAPK7, MAML2, CDKN2B, TMEM63A, RFX7, RNF180, BLTP1, ARID5B, LRRC37B, SLC47A2, TRMT44, AFF1, FSD1L, MON2, ANP32B, RPGR, EDIL3, POLE, LANCL3, PRDM2, GALNT7, UBN2, PTPRE, RBPMS, CBFA2T3, KLF6, ALG13, PRKD2, ODF2L, HEATR1, RASA2, HIVEP1, PALLD, ZNF217, EP300, CHKA, PLEKHA8, TTC3, RPL28, CDK19, CRTC3, PCDHGA12, LPCAT1, LPP, KCNQ3, CTAGE8, PRR5L, NFYA, UTRN, SFT2D2, FMNL2, PALM2AKAP2, SORT1, ZNF662, ELOVL7, PRH2, ROCK1, WWTR1, OCRL, MAST3, SESTD1, CNOT3, PKNOX2, GDAP2, ABL2, SEMA5A, CIMIP6, DNAH7, HDAC4, KDM4C, SMAD3, ATXN7, TAF15, CEMIP2, EPCIP, OSBPL10, ARHGDIA, MED14, SLC4A5, MEDAG, PCDHB9, SF3A1, RBM33, MAP1B, ASAP2, BCL2, PCIF1, ADAMTS1, MED13L, ERAP2, FAM120B, CNNM2, RNF38, PCBP2, OSMR, PCNX1, CDC42BPA, SYNGAP1, PLAGL1, TBCD, CELF6, TSSK3, EPC1, SPATS2, TLE4, KDM5D, DYNC2H1, VPS53, UGGT2, ZFAND3, CREB3L2, SSR1, PHLPP2, PAPOLB, TANC2, TYR, DOCK9, ANKRD50, CSNK2A2, CBL, ZFPM2, BCLAF3, AFF4, PLEKHG2, DHX33, TSC22D2, RBMS2, NHSL2, ATP9B, ZNF470, ABTB1, ZFHX2, RIC1, NUMBL, DYNC1H1, ABL1, GOLGB1, SPTAN1, ITPR3, SLCO2A1, BACH2, TJP1, L3MBTL1, MLLT10, TCF7L2, CACNB4, SYT15, SIN3B, DOCK4, ZNF528, NOL4L, HNRNPA0, INTS3, CREBBP, TRIP12, SECISBP2, MRTFB, RORA, TUG1, KCNT2, TAC1, SPPL3, SLC9B2, TAB3, SYNE1, PAN3, ZNF26, HNRNPU, ATAD2B, NATD1, SMG7, ZNF697, LCOR, SLC25A27

Column: Data_Sheet_1.XLSX-genes_in_other_modules-red
Caption: 1, discovering 26 gene modules (Figure 1A, genes in each module were listed in **Supplementary-Data-Sheets.Xlsx**)  Click here for additional data file
Genes (616): USP14, SLC38A9, CA7, MBTPS2, OR51B6, ACAP1, POC1B, ANXA10, CEMIP, TOP1, RASGRP1, ATP11B, EED, TIAL1, ZNF235, SPDYE1, CYP3A5, RUFY2, WASL, PPP2R2A, ANKHD1, C2CD4D, LONRF3, CNOT4, CDKL1, INSIG2, ATAD5, CTBS, CRY1, LRRC4, TACR1, EDC3, HPRT1, SPINK9, SLC18A2, ZNF138, IFITM5, NAPEPLD, SLC16A4, SLC60A2, CCDC82, KDM7A, MTMR2, HSP90AA1, PDS5B, SLC9A4, YTHDC2, ANGPTL3, ADH6, CREB5, USP6, ACSM1, SEC14L2, RXFP2, POLR3A, ADH4, TBC1D22B, GUCY2C, C3orf49, NUS1, DLG2, CEP83, FRMD4A, ATRX, CYP2W1, COL17A1, PLCD4, NEK5, EVI2B, CXCL17, SLC46A2, ZNF709, NCAPG2, RASA1, STXBP5, HEPHL1, PCSK1, TAS2R40, LRRC8B, BORA, WDR73, GNRH1, NUFIP2, RCOR1, RAD21, NSUN6, TAB2, PKD2L2, HS2ST1, PKN2, R3HDM1, TMEM212, LETM2, SLC3A1, MTMR7, SCAF11, NPHP3, ZNF699, IGFALS, TSBP1, ATXN1, ARG1, RCOR3, RBM26, FOXN3, STX19, RAB14, TSPYL6, ZNF484, TFCP2, FAM90A1, PPFIA2, HSPH1, EPC2, NFE2L3, VAMP1, USP17L7, SCAI, SYNCRIP, MED6, CXCR6, ALG11, ICE2, THOC2, RNF111, CABYR, SGMS2, SGCB, TM6SF1, ERLN, DHX36, MAB21L3, BACE1, PVRIG, SACM1L, ZNF283, SLC5A9, PDZK1, IL18R1, MAPK1IP1L, NAALAD2, FKTN, FNBP4, SPATA31F1, STXBP4, AIDA, UBE2B, FAR1, PLPP5, GNRHR, MYH2, KCNIP4, PPP4R3A, MLANA, TCF7, CCDC198, ELAVL1, HIPK1, CCNT2, FSIP2, TRPM3, OPN1SW, GPR137C, ABHD13, PGRMC2, ZNF519, AMMECR1, PIGB, OTUD4, HNRNPH3, COL10A1, CTR9, KIF3A, CRMP1, CEP112, KIF2A, SLC13A4, GPX2, HTR2B, GPR18, PRB1, RBAK, NAPB, GPCPD1, HNRNPUL2, DTWD1, TRMT10B, ZNF292, ZNF789, ADGRA3, LRRTM2, SPOPL, VAPB, CYP2A6, EMSY, LYG2, PTGES3, KPNA1, SRSF12, CPSF6, JAM2, SPC25, DCAF12, VAMP4, E2F3, DEFB109B, KRTCAP3, LDAH, BTN1A1, FMO5, MARVELD3, UBE2K, ADGRL4, PRB2, TAS2R4, SLC22A23, TRIM33, FAM47A, SLC16A8, CARD14, MROH9, ZSWIM6, EXOSC3, RALA, CCNJ, ABCG5, ZBTB10, CMYA5, NLRC4, RGS5, NFE2L2, SPDYA, TRMT13, ENTPD1, GLIPR1L1, SYT2, MED1, PP2D1, ZNF782, KDM4E, CYP3A4, GHRL, MOB1B, MYH13, CPEB2, ALG10B, CNKSR2, NPAT, ACTR2, NCKAP5, UBP1, SANBR, QSER1, TAS2R20, FLVCR1, HYCC2, CYP8B1, IREB2, ACSM6, ORC4, GRIN3B, USP49, PPP3CB, CELF2, PXK, CCDC39, TBC1D15, ERCC6L, TMEM260, AVIL, RAD18, ZNF141, ACER3, ANKRD61, COBLL1, STAG3, C3orf62, TTC23, WDR26, BAIAP2L2, OR52D1, ERP44, SUZ12, AKIRIN2, MBTD1, IKZF2, EYS, RBFOX3, RNF113B, ZNF654, TAS2R30, SASS6, CAMSAP2, ENTPD7, KPNA3, TMEM39A, PGAP1, TRDMT1, HMGXB4, KCNJ13, ZNF559, AWAT1, MARK1, LRRC58, PNISR, TTPAL, NAT8, HSPA5, KRAS, ZNHIT6, RBM12B, GXYLT1, PBOV1, SHISA9, C10orf88, DDI1, VWA2, TNKS2, PTPRB, ZNF836, KCTD4, C2CD5, NME9, ACTL7A, OTUD1, CYP3A7, CLDN20, MAP3K13, INO80D, UGT8, AEBP2, ERVFRD-1, PPP2R5E, LDLRAD4, FAM186A, NOL8, ZNF506, THAP6, AKAP5, OR13D1, ZNF397, IL7, FLG2, KMT5B, MYH4, GRIK1, PATL1, ZNF675, KDM1B, CC2D2B, PAXBP1, SLC24A5, CALML4, MPIG6B, STMP1, SEC24B, ZNF254, TP73, TERF1, FGD1, PRSS37, IL5, TAS2R13, CPNE8, XPA, LINGO3, METTL4, UTS2B, RSBN1, OPHN1, CHRM5, PLET1, LRRTM3, TMEM131, INSYN2A, ZNF280D, OSBPL11, LRRC9, WNT8B, SGCD, ZNF248, BCL2L14, IPMK, LIG4, C21orf140, TLK1, KLF3, SYNRG, SPDYE5, PTBP2, MAP3K19, SOS1, RGS20, ZNF175, TAS2R19, ADGRF3, BOLL, JMY, ARID4A, LDLRAD2, CEP290, RAP1A, PBRM1, SREK1, KCNMB3, RGL4, SERTAD2, OFD1, CPLX2, CSNK1A1L, ZNF552, DIO1, SOCS5, GNA13, ZNF493, XKR9, ZNF518A, NCBP1, SPMIP2, DCLRE1C, IPO11, SH3YL1, USPL1, CDKL5, GPR26, ZNF814, ZNF717, ZNF90, SEH1L, FGF5, TAS2R39, UBL3, ZNF736, PPP3R1, RC3H1, CCP110, CCNYL1, VPS13C, EIF4E3, PIK3C2A, CWF19L2, TTC14, PIBF1, FAS, KCNRG, RPS6KA3, SOS2, MOSMO, RRAGC, IRS1, FRS2, NABP1, CFAP100, SMNDC1, CNMD, CEP128, CLOCK, SLC22A4, SMIM18, HNRNPA2B1, EML6, NUP153, PTP4A1, MMGT1, GPR45, EEA1, CHRM3, NIPA1, ZNF680, METTL21A, CDC73, RFXAP, RAC1, PUS7L, PATE4, GCC2, EPX, GCM2, KIF5B, UTP4, PGM2L1, LCOR, NCKAP1, RB1, OR52B6, CCR7, DEUP1, PGR, IKZF5, ZNF595, DNAH10, PIK3CB, TICRR, TASOR, USP45, GSK3B, EPG5, JAZF1, ZNF700, ERO1B, RAX2, MBNL2, RPA1, TBC1D19, SPINK7, FCHO2, FBXO11, CLTC, SPAG1, PRSS48, ESYT3, CHD1, MYH1, GSG1, DGAT2L6, MMS22L, DCP1B, TMPRSS11D, VLDLR, XRCC3, THOC1, MYH8, MYSM1, PAK2, ZNF227, NXPE4, SREK1IP1, SLC4A7, L2HGDH, ZNF761, ZNF221, FBXL13, AMELX, FAM186B, ZNF800, STKLD1, CDC16, FANCC, ADAMTS9, B3GNT4, C5orf24, CCDC38, AMIGO3, ZNF891, FIRRM, PLEKHG7, BEST3, CD109, EPHA1, ZNF721, JRKL, LRCH2, RNPC3, TYW5, CCSER2, PRKACB, PRB3, C18orf54, VPS26A, MASTL, GPR183, ZNF7, FAM20A, PCGF3, KCNAB1, TAOK1, PLEKHG6, DCAF10, SYNJ1, AMBP, FAM217A, ZNF706, SLC35B4, TSHR, ACVR2A, HDAC2, UBXN4, CCDC60, USP12, ZNF660, SOCS4, ENTPD3, MMP24, MSL1, CD160, C6orf62, CERS5, ZBTB44, GOLM1, C1GALT1, REL, TMEM92, PUM2, ADGRG2, ZBED4, ZDHHC21, ZNF326, RYBP, ZC2HC1A, VEPH1, DUSP16, SLC36A4, SIRT1, CEP57L1, TSLIG3B, SAMD8, PAPOLA, SPINK13, KHDRBS1, UBE2V1, ANGPT2, IFNAR1, HHIP, TIA1, PROSER1, PGM3
